Gene lists read by software from the paper's tables and supplementary files (Rummagene). Names were converted to human gene symbols, whatever the organism studied; row order is not kept.

Genes (163): SYNM RTN4IP1 NUP88 SGCE DACT1 CD160 MYL9 MAMDC2 FEZ1 HSPB7 PI4K2B ISLR PSMB10 GRP IL21R SLC24A3 TCEAL2 FAM43B CSRP1 VCL TGFB2 FRMD6 VSTM2L THBS4 CST6 LEPR CST2 COL4A2 CCNJ SOD3 SPARCL1 TGFB3 ZCCHC24 TENT5B CDH26 CBLN2 MSRB3 LPP SMYD1 LOXL4 C4B BARX1 CAV1 ITGB5 SLC27A2 RAB23 TRAF3 PATL1 PNCK SELENOM TPM2 SPIRE1 TMOD1 ITGB1 SYT17 GLS2 SUGCT CISH PLCH1 CCDC9B KIR2DL4 CNOT6L SVIL CD38 PTPN22 TICAM1 TAGLN CPXM2 ARHGAP23 AGTR1 MAP1B STX17 CRIP2 SCRG1 GREM1 SFRP2 FZD4 CHRDL2 COL18A1 KCNIP3 NUAK1 DKK3 CHAF1A STX18 KCNMB1 PRUNE2 ADGRL2 CHRNA3 DACT3 ACTG2 WNT7B ABLIM3 RBPMS2 LMO3 IFNL3 SLA2 PPP1R3C NBEA MXRA7 LETM1 HSPB2 SCLY ECRG4 SEPSECS CLEC12A KRT17 PDLIM3 SMARCAD1 DCANP1 CAP2 SYNC MGLL C1QTNF5 LTBP3 CALD1 TUBB6 TGFB1I1 SORBS1 MAPK4 DPYSL3 LEPROT PPP1R14A CRABP2 SCHIP1 SAMD10 FNDC4 AHNAK2 MYADM CAVIN3 POLA2 MYH11 PLN KCNS3 KLHL29 JAM3 AKAP14 PLIN4 PTPRM COL8A2 CHST3 CRYAB SYNPO2 KLK11 ZNF101 HSPA2 CALHM3 HSPB6 FHL1 LMOD1 SOX15 CEP112 FLOT1 CEP128 CNN1 DES MYLK SRRM1 LIMS2 DEPP1 SFXN2 ZNF232 KRT7 TPM1
Column: 12672_2025_1907_MOESM4_ESM.xlsx-Sheet1-Gene

Genes (77): MXRA7 COL18A1 CD160 FEZ1 CAVIN3 NBEA HSPA2 RTN4IP1 STX17 LETM1 KCNS3 CNOT6L STX18 CALHM3 CHST3 SYNM TPM2 SVIL DKK3 DACT3 CNN1 SMARCAD1 CD38 PPP1R14A SORBS1 SLA2 LOXL4 ADGRL2 GLS2 DACT1 ITGB1 TCEAL2 PPP1R3C AGTR1 C4B ZNF232 PTPN22 SLC27A2 SGCE AHNAK2 DES PLCH1 MYADM VCL RBPMS2 KCNIP3 ACTG2 HSPB7 SPIRE1 MYH11 TAGLN PTPRM FZD4 MYL9 CAP2 RAB23 CCDC9B MAMDC2 LMOD1 ARHGAP23 CST6 CRYAB SCHIP1 TRAF3 ITGB5 SRRM1 SCRG1 FHL1 CRABP2 SEPSECS MAPK4 TUBB6 IL21R CEP112 CISH SCLY LEPR
Column: 12672_2025_1907_MOESM5_ESM.xlsx-Sheet1-Gene

Paper: PMC11807035
